Paper: PMC10097873
Source: Rummagene, which extracts columns of genes from supplementary tables. Genes are given as human symbols even where the study used another organism, and not in the table's order.

Column: 41598_2023_Article_33060.nxml--Symbol
Caption: of the tibia from control (score 0) and BCO birds with severe THN (score **3**)  Differentially expressed (down regulated) proteins in tibia of BCO compared to healthy chickensACTN4AKR1D1ALDOCAPOA1APOA4ATP6V1DATP6V1E1C3C4BPAC9orf64CCDC93CCT2CCT5CCT7CHMP2ACIAPIN1CKMCOL2A1COPG2DCNELAVL1EMC1EPYCERP29F13A1GLSGNAQGstt3HADHAHBE1IMMTITIH3LAMP1LMNB2LUMMBD5MDH1MDH2MYOFNCAM1NUCB2PAPSS2PCNAPDLIM1PRDX6PSMD14PSME4PTBP1RPN1SCINSEC24DSEC61A1SLC25A4SLC4A1SNRPA1SPTAN1STAT3SUPT6HTAP2TCP1TFTPM1Tpm3UPF1
Genes (62): MDH2, SLC4A1, TCP1, DCN, APOA4, CHMP2A, F13A1, RPN1, QNG1, HADHA, TPM1, SCIN, ERP29, TAP2, LUM, HBE1, IMMT, LMNB2, PRDX6, ATP6V1E1, ALDOC, GLS, CCT7, AKR1D1, PTBP1, MDH1, PSME4, PSMD14, SUPT6H, PAPSS2, C4BPA, EMC1, LAMP1, CKM, SLC25A4, GNAQ, ELAVL1, PCNA, MYOF, SEC24D, COL2A1, PDLIM1, UPF1, CCT2, C3, MBD5, SPTAN1, ATP6V1D, CIAPIN1, APOA1, CCT5, COPG2, STAT3, SNRPA1, CCDC93, EPYC, NUCB2, ACTN4, NCAM1, SEC61A1, ITIH3, TF
